Source: Rummagene, which extracts columns of genes from supplementary tables. Genes are given as human symbols even where the study used another organism, and not in the table's order.

Genes (21): ATF4, BGLAP, CLOCK, CREB1, DMP1, ENPP1, FAM20C, FGF23, FOS, FOXO1, GAPDH, MEPE, MYC, PHEX, PPID, SOST, SPESP1, SPP1, TNFRSF11A, TNFRSF11B, TNFSF11
Column: v1.xml-Table_2-Unnamed_0

Paper: PMC4501877
